Source: Rummagene, which extracts columns of genes from supplementary tables. Genes are given as human symbols even where the study used another organism, and not in the table's order.

Genes (43): POLR2A, HNRNPK, SRRM2, SNRPG, SNRPE, RBM8A, NUDT21, RBMX, PPIL1, METTL3, SF3A3, HNRNPA1, ALYREF, HSPA1A, CWC15, NAA15, GTF2F2, CWC27, DNAJB2, FUBP1, TXNL4B, SNRPD1, SSB, NONO, UBL5, PRPF4, TAF15, MBNL1, POLR2H, PCBP1, HNRNPAB, RCC1, HSPA1L, TCEA2, HSPA1B, RBM14, IPO7, SRSF1, HYPK, HNRNPA3, ILF2, DNAJC1, CCNL1
Column: jhd-11-jhd220538-s002.xlsx-Cluster_3-Unnamed_129
Caption: the functional consequence of the interaction. This Htt protein interaction data is compiled in **Supplementary Table 1**  Supplementary Table 1  Click here for additional data file

Genes (42): SRRM2, LSM10, NUP205, POLR2H, PPID, KPNA2, SSB, IPO9, RBM8A, HNRNPK, HSPA1A, SNRPF, PRPF4, PRKRA, RBMX, PRNP, HNRNPH1, SNRPD1, CELF1, TAF15, HSPA1L, PPIL1, SF3B5, RBM14, STIP1, NUDT21, METTL3, LUC7L2, HNRNPDL, RPS19BP1, SRSF1, TXNL4A, IPO4, NAA15, SNRPG, DNAJC1, BAG3, SOWAHC, CWC22, HYPK, DHX9, ALYREF
Column: jhd-11-jhd220538-s002.xlsx-Cluster_3-Unnamed_130
Caption: the functional consequence of the interaction. This Htt protein interaction data is compiled in **Supplementary Table 1**  Supplementary Table 1  Click here for additional data file

Genes (39): DNAJC1, RPS19BP1, MBNL1, CWC15, PPIL1, SNRPE, PCBP1, SSB, GEMIN7, PRPF4, EWSR1, CCNL1, HNRNPAB, CELF1, IPO7, SNRPF, CWC27, HNRNPH1, HSPA12A, METTL3, PPIH, MCM3AP, TXNL4B, HYPK, STIP1, GTF2F2, HSPA1L, SNRPD1, UBL5, NONO, RBM8A, TCEA2, DNAJB2, POLR2A, SRRM2, HNRNPA3, HNRNPK, LUC7L2, NAA15
Column: jhd-11-jhd220538-s002.xlsx-Cluster_3-Unnamed_131
Caption: the functional consequence of the interaction. This Htt protein interaction data is compiled in **Supplementary Table 1**  Supplementary Table 1  Click here for additional data file

Genes (39): SF3A3, RBM14, TXNL4A, LSM10, IPO4, PCBP1, NUP205, NONO, RBMX, TCEA2, CHTOP, SART1, HNRNPDL, SF3B4, STIP1, STRBP, METTL3, POLR2H, BAG3, SOWAHC, HNRNPK, NUDT21, SRRM2, TXNL4B, SNRPF, PRPF4, GTF2F2, CWC15, PRNP, PPIL1, HSPA12A, RBM8A, SRSF1, SSB, SF3B5, HNRNPH1, KPNA2, TAF15, HSPA1B
Column: jhd-11-jhd220538-s002.xlsx-Cluster_3-Unnamed_132
Caption: the functional consequence of the interaction. This Htt protein interaction data is compiled in **Supplementary Table 1**  Supplementary Table 1  Click here for additional data file

Genes (35): NAA15, SRSF2, CWC27, PCBP1, METTL3, TXNL4B, MCM3AP, SNRPD1, HNRNPA3, HNRNPH1, TXNL4A, NUDT21, HYPK, HNRNPA0, SNRPF, UBL5, PPIL1, RBM14, RBMX, SF3B5, SART1, PPIH, GEMIN7, MBNL1, CELF1, ILF2, ALYREF, BAG3, DNAJC1, IPO4, RBM8A, SATB1, HNRNPAB, SSB, SNRPE
Column: jhd-11-jhd220538-s002.xlsx-Cluster_3-Unnamed_133
Caption: the functional consequence of the interaction. This Htt protein interaction data is compiled in **Supplementary Table 1**  Supplementary Table 1  Click here for additional data file

Genes (36): PPID, SF3B4, SART1, HYPK, SRRM2, MAGOH, HNRNPA0, EWSR1, PRPF40A, SSB, SATB1, NUDT21, HNRNPDL, RPS19BP1, TXNL4B, HNRNPA3, HNRNPK, RCC1, SF3B5, TXNL4A, SNRPG, PRPF4, GEMIN7, CWC15, MBNL1, HSPA12A, TAF15, SNRPF, USP25, CHTOP, PCBP1, RBM8A, HSPA1A, SNRPD1, CELF1, SOWAHC
Column: jhd-11-jhd220538-s002.xlsx-Cluster_3-Unnamed_134
Caption: the functional consequence of the interaction. This Htt protein interaction data is compiled in **Supplementary Table 1**  Supplementary Table 1  Click here for additional data file

Genes (36): PPID, TCEA2, RBM8A, NUDT21, SNRPD1, LUC7L2, CWC15, SF3B4, PPIL1, HNRNPAB, HNRNPA0, GEMIN7, METTL3, SRSF2, HNRNPH1, SUMO3, CWC27, PRKRA, UBL5, S100A1, TXNL4B, SF3B5, CLK3, FUBP1, HSPA1L, RCC1, STIP1, SUMO2, SNRPF, EWSR1, HSPB8, BAG3, SRRM2, ILF2, TXNL4A, HNRNPDL
Column: jhd-11-jhd220538-s002.xlsx-Cluster_3-Unnamed_135
Caption: the functional consequence of the interaction. This Htt protein interaction data is compiled in **Supplementary Table 1**  Supplementary Table 1  Click here for additional data file

Genes (34): STIP1, PRNP, POLR2A, ILF2, MAGOH, SF3A3, PCBP1, NUDT21, SNRPD1, PRPF40A, NONO, CHTOP, TXNL4A, GTF2F2, PPIH, CWC22, RCC1, MBNL1, SNRPG, PRKRA, SSB, GEMIN7, HSPA1B, SF3B4, TXNL4B, HNRNPH1, CWC27, SRRM2, TCEA2, SOWAHC, BAG3, HYPK, USP25, HNRNPA3
Column: jhd-11-jhd220538-s002.xlsx-Cluster_3-Unnamed_136
Caption: the functional consequence of the interaction. This Htt protein interaction data is compiled in **Supplementary Table 1**  Supplementary Table 1  Click here for additional data file

Genes (33): PRKRA, GEMIN7, MBNL1, PPIH, RBMX, S100A1, ILF2, USP25, SRRM2, ALYREF, LUC7L2, LSM10, SART1, SNRPG, SNRPD1, CCNL1, SRSF2, HNRNPH1, PPID, TXNL4A, HNRNPAB, SF3B4, NPM1, SNRPF, SF3B5, UBL5, SUMO2, FUBP1, RBM8A, HSPA1A, HNRNPDL, PRNP, PCBP1
Column: jhd-11-jhd220538-s002.xlsx-Cluster_3-Unnamed_137
Caption: the functional consequence of the interaction. This Htt protein interaction data is compiled in **Supplementary Table 1**  Supplementary Table 1  Click here for additional data file

Genes (31): SF3B4, POLR2H, PCBP1, CWC27, HNRNPDL, HSPA1B, SF3B5, GEMIN7, POLR2A, NPM1, SNRPG, CELF1, IPO4, PPIH, TXNL4B, ILF2, MAGOH, CWC22, HNRNPA0, HNRNPA3, SRRM2, STIP1, SNRPE, LUC7L2, TCEA2, NONO, HSPA1L, NUP205, CHTOP, RPS19BP1, SART1
Column: jhd-11-jhd220538-s002.xlsx-Cluster_3-Unnamed_138
Caption: the functional consequence of the interaction. This Htt protein interaction data is compiled in **Supplementary Table 1**  Supplementary Table 1  Click here for additional data file

Genes (32): SF3B4, HNRNPA3, HNRNPA0, ILF2, POLR2A, RBMX, HSPA1A, RCC1, SNRPG, TXNL4A, SRSF2, NUP205, GTF2F2, SART1, HNRNPK, CLK3, PRPF40A, CWC15, FUBP1, USP25, SATB1, LUC7L2, HNRNPH1, LSM10, RBM14, CCNL1, PPID, S100A1, NONO, PRNP, CWC27, SF3B5
Column: jhd-11-jhd220538-s002.xlsx-Cluster_3-Unnamed_139
Caption: the functional consequence of the interaction. This Htt protein interaction data is compiled in **Supplementary Table 1**  Supplementary Table 1  Click here for additional data file

Genes (34): PPIH, MAGOH, HYPK, SNRPG, PRKRA, HNRNPA0, USP25, LUC7L2, HNRNPAB, NUP205, EWSR1, CWC22, RBM14, CELF1, ILF2, HSPA1L, PCBP1, POLR2H, GEMIN7, HSPB8, IPO4, CHTOP, NONO, HNRNPA3, MCM3AP, METTL3, RBMX, BAG3, SNRPE, CLK3, PPID, LSM10, RCC1, TCEA2
Column: jhd-11-jhd220538-s002.xlsx-Cluster_3-Unnamed_140
Caption: the functional consequence of the interaction. This Htt protein interaction data is compiled in **Supplementary Table 1**  Supplementary Table 1  Click here for additional data file

Genes (34): NUDT21, RBM8A, LUC7L2, PRKRA, SART1, CHTOP, CWC15, SRSF2, PPID, FUBP1, SF3B5, HSPB8, SF3A3, SOWAHC, SNRPE, CELF1, NONO, CCNL1, SNRPG, SATB1, S100A1, SF3B4, NUP205, KPNA2, NPM1, HNRNPAB, TCEA2, HNRNPK, RCC1, MBNL1, RBMX, RBM14, PRNP, CLK3
Column: jhd-11-jhd220538-s002.xlsx-Cluster_3-Unnamed_141
Caption: the functional consequence of the interaction. This Htt protein interaction data is compiled in **Supplementary Table 1**  Supplementary Table 1  Click here for additional data file

Genes (33): NONO, CWC22, HNRNPA0, EWSR1, POLR2A, SRSF2, RBMX, KPNA2, TAF15, NPM1, ALYREF, HYPK, CHTOP, SNRPD1, PPIH, PRKRA, HNRNPDL, MBNL1, S100A1, SF3A3, CELF1, SOWAHC, PRNP, BAG3, TCEA2, HNRNPA3, POLR2H, LUC7L2, CWC15, MAGOH, HSPA1B, ILF2, METTL3
Column: jhd-11-jhd220538-s002.xlsx-Cluster_3-Unnamed_142
Caption: the functional consequence of the interaction. This Htt protein interaction data is compiled in **Supplementary Table 1**  Supplementary Table 1  Click here for additional data file

Genes (34): SART1, SLC2A13, SATB1, HSPA1A, SRRM2, SNRPG, RBMX, PPID, NONO, RPS19BP1, FUBP1, POLR2A, PRNP, CWC15, CELF1, CWC27, CHTOP, RBM8A, SUMO3, TCEA2, BAG3, HSPB8, SRSF2, NPM1, UBL5, PPIH, NUDT21, RCC1, CCNL1, SF3A3, NAA15, HNRNPDL, MAGOH, LSM10
Column: jhd-11-jhd220538-s002.xlsx-Cluster_3-Unnamed_143
Caption: the functional consequence of the interaction. This Htt protein interaction data is compiled in **Supplementary Table 1**  Supplementary Table 1  Click here for additional data file

Genes (31): LSM10, CWC15, GTF2F2, HSPB8, LUC7L2, PRKRA, MAGOH, SART1, POLR2A, TCEA2, RBMX, ALYREF, CWC22, HNRNPA0, HNRNPH1, SNRPD1, BAG3, CELF1, HNRNPK, FUBP1, HSPA1L, PPIH, NUP205, CWC27, EWSR1, SNRPE, SRSF2, MBNL1, HSPA1B, KPNA4, POLR2H
Column: jhd-11-jhd220538-s002.xlsx-Cluster_3-Unnamed_144
Caption: the functional consequence of the interaction. This Htt protein interaction data is compiled in **Supplementary Table 1**  Supplementary Table 1  Click here for additional data file

Genes (32): MCM3AP, LSM10, KPNA4, HSPA1A, KPNA2, SRRM2, IPO4, CLK3, PRNP, RPS19BP1, CWC15, MAGOH, NUP205, HNRNPDL, METTL3, SNRPE, NAA15, SF3A3, PCBP1, IPO7, FUBP1, EWSR1, HSPB8, MBNL1, CCNL1, SART1, HNRNPA0, CWC22, BAG3, NPM1, NONO, CELF1
Column: jhd-11-jhd220538-s002.xlsx-Cluster_3-Unnamed_145
Caption: the functional consequence of the interaction. This Htt protein interaction data is compiled in **Supplementary Table 1**  Supplementary Table 1  Click here for additional data file

Genes (32): HNRNPAB, CWC15, MBNL1, POLR2A, CCNL1, RPS19BP1, CLK3, FUBP1, RBM14, SNRPE, HNRNPK, HNRNPA0, ALYREF, CWC22, SATB1, HNRNPDL, CWC27, PRKRA, HSPB8, RCC1, SF3B5, RBMX, POLR2H, KPNA2, MCM3AP, CHTOP, BAG3, NUDT21, HSPA1L, GTF2F2, HNRNPH1, PPIH
Column: jhd-11-jhd220538-s002.xlsx-Cluster_3-Unnamed_146
Caption: the functional consequence of the interaction. This Htt protein interaction data is compiled in **Supplementary Table 1**  Supplementary Table 1  Click here for additional data file

Genes (32): IPO7, S100A1, USP25, IPO4, CCNL1, LSM10, GTF2F2, SNRPD1, HSPB8, PRKRA, MBNL1, SRSF2, CELF1, SATB1, NPM1, HNRNPA3, NAA15, SOWAHC, CWC22, SUMO3, HYPK, BAG3, RCC1, POLR2H, EWSR1, CLK3, METTL3, PCBP1, RPS19BP1, HNRNPDL, SART1, CWC27
Column: jhd-11-jhd220538-s002.xlsx-Cluster_3-Unnamed_147
Caption: the functional consequence of the interaction. This Htt protein interaction data is compiled in **Supplementary Table 1**  Supplementary Table 1  Click here for additional data file

Genes (31): POLR2H, CWC15, POLR2A, RCC1, HNRNPDL, MBNL1, SRRM2, HSPB8, RBM14, SF3B5, SF3A3, EWSR1, CHTOP, NPM1, CWC27, PRKRA, ALYREF, CCNL1, NUDT21, KPNA4, MAGOH, PPID, NUP205, UBL5, HNRNPK, HNRNPA0, IPO4, SNRPE, PRPF40A, RBM8A, GTF2F2
Column: jhd-11-jhd220538-s002.xlsx-Cluster_3-Unnamed_148
Caption: the functional consequence of the interaction. This Htt protein interaction data is compiled in **Supplementary Table 1**  Supplementary Table 1  Click here for additional data file

Genes (31): POLR2H, ALYREF, SRSF2, HNRNPAB, SATB1, BAG3, MBNL1, HSPA1B, SF3A3, FUBP1, LSM10, HYPK, PRKRA, NPM1, RPS19BP1, CWC27, SUMO3, HNRNPDL, CLK3, MCM3AP, HNRNPH1, POLR2A, NAA15, SNRPD1, TCEA2, USP25, METTL3, PRPF40A, S100A1, SUMO2, HNRNPA3
Column: jhd-11-jhd220538-s002.xlsx-Cluster_3-Unnamed_149
Caption: the functional consequence of the interaction. This Htt protein interaction data is compiled in **Supplementary Table 1**  Supplementary Table 1  Click here for additional data file

Genes (29): NUDT21, ALYREF, CWC27, PPIH, GTF2F2, MAGOH, HNRNPK, USP25, PCBP1, HSPB8, EWSR1, PRPF40A, CWC22, HNRNPDL, CHTOP, SUMO3, NUP205, RBM8A, PPID, SRRM2, HNRNPAB, PRKRA, S100A1, LSM10, HSPA1B, POLR2A, NAA15, SNRPE, HSPA1A
Column: jhd-11-jhd220538-s002.xlsx-Cluster_3-Unnamed_150
Caption: the functional consequence of the interaction. This Htt protein interaction data is compiled in **Supplementary Table 1**  Supplementary Table 1  Click here for additional data file

Genes (30): HSPA1A, TCEA2, HNRNPK, CCNL1, KPNA2, LSM10, HNRNPAB, SART1, KPNA4, SOWAHC, SNRPE, SRSF2, SUMO3, IPO4, SF3B5, NPM1, HNRNPH1, USP25, MCM3AP, HSPA1L, SUMO2, CWC27, MBNL1, METTL3, SF3A3, SATB1, NUP205, SNRPD1, FUBP1, CHTOP
Column: jhd-11-jhd220538-s002.xlsx-Cluster_3-Unnamed_151
Caption: the functional consequence of the interaction. This Htt protein interaction data is compiled in **Supplementary Table 1**  Supplementary Table 1  Click here for additional data file

Genes (29): PCBP1, ALYREF, RPS19BP1, EWSR1, KPNA2, PPIH, POLR2A, MCM3AP, SATB1, NUP205, HNRNPA0, POLR2H, MAGOH, HSPA1B, SRSF2, SNRPE, RBM14, UBL5, CWC22, PRPF40A, IPO4, HSPA1L, NUDT21, METTL3, HNRNPA3, USP25, SRRM2, HNRNPDL, S100A1
Column: jhd-11-jhd220538-s002.xlsx-Cluster_3-Unnamed_152
Caption: the functional consequence of the interaction. This Htt protein interaction data is compiled in **Supplementary Table 1**  Supplementary Table 1  Click here for additional data file

Genes (29): LSM10, HSPA1A, IPO7, GTF2F2, SNRPD1, NUDT21, HNRNPK, CLK3, CWC27, S100A1, FUBP1, EWSR1, RPS19BP1, PPID, CCNL1, KPNA2, HNRNPH1, HNRNPAB, SATB1, SF3B5, MAGOH, CHTOP, PRPF40A, SF3A3, NUP205, HYPK, MCM3AP, SART1, HSPA1B
Column: jhd-11-jhd220538-s002.xlsx-Cluster_3-Unnamed_153
Caption: the functional consequence of the interaction. This Htt protein interaction data is compiled in **Supplementary Table 1**  Supplementary Table 1  Click here for additional data file

Genes (30): RBM8A, POLR2H, SNRPD1, GTF2F2, SF3A3, UBL5, HNRNPAB, SUMO2, ALYREF, MCM3AP, SNRPE, SRRM2, PCBP1, RCC1, S100A1, HSPA1A, HNRNPA3, SATB1, SOWAHC, FUBP1, SRSF2, RBM14, IPO4, HNRNPA0, CHTOP, EWSR1, USP25, STRBP, TCEA2, CWC22
Column: jhd-11-jhd220538-s002.xlsx-Cluster_3-Unnamed_154
Caption: the functional consequence of the interaction. This Htt protein interaction data is compiled in **Supplementary Table 1**  Supplementary Table 1  Click here for additional data file

Genes (30): KPNA4, PRNP, CWC22, HNRNPH1, SF3B5, CCNL1, METTL3, EWSR1, SATB1, UBL5, ALYREF, HNRNPAB, PRKRA, CLK3, HSPA1L, PPID, HSPA1B, GTF2F2, MAGOH, S100A1, PRPF40A, IPO4, SF3A3, CHTOP, SRRM2, RBM8A, HYPK, SRSF2, HNRNPK, NUP205
Column: jhd-11-jhd220538-s002.xlsx-Cluster_3-Unnamed_155
Caption: the functional consequence of the interaction. This Htt protein interaction data is compiled in **Supplementary Table 1**  Supplementary Table 1  Click here for additional data file

Genes (30): PCBP1, GTF2F2, NUDT21, CCNL1, NPM1, RBM14, RCC1, NAA15, CHTOP, HNRNPA3, SUMO3, MAGOH, SF3A3, RPS19BP1, SRSF2, TAF15, MCM3AP, PPIH, HSPA1A, HNRNPH1, SOWAHC, RBM8A, STRBP, TCEA2, IPO9, SUMO2, EWSR1, FUBP1, POLR2H, HNRNPAB
Column: jhd-11-jhd220538-s002.xlsx-Cluster_3-Unnamed_156
Caption: the functional consequence of the interaction. This Htt protein interaction data is compiled in **Supplementary Table 1**  Supplementary Table 1  Click here for additional data file

Genes (28): S100A1, NAA15, MAGOH, PRKRA, RPS19BP1, HSPA1B, GTF2F2, POLR2H, PRPF40A, RBM14, SRSF2, CWC22, SUMO2, UBL5, ALYREF, HNRNPK, SF3B5, POLR2A, METTL3, PRNP, SF3A3, HYPK, SART1, PPID, FUBP1, SOWAHC, PCBP1, SNRPD1
Column: jhd-11-jhd220538-s002.xlsx-Cluster_3-Unnamed_157
Caption: the functional consequence of the interaction. This Htt protein interaction data is compiled in **Supplementary Table 1**  Supplementary Table 1  Click here for additional data file

Genes (27): HNRNPA0, STRBP, NPM1, GTF2F2, FUBP1, CHTOP, RPS19BP1, MAGOH, UBL5, TCEA2, LSM10, IPO4, PRPF40A, HNRNPAB, NUDT21, HNRNPA3, CWC22, HSPA1B, RBM8A, HSPA1A, SUMO2, CCNL1, SF3B5, SRRM2, PPIH, HNRNPK, NAA15
Column: jhd-11-jhd220538-s002.xlsx-Cluster_3-Unnamed_158
Caption: the functional consequence of the interaction. This Htt protein interaction data is compiled in **Supplementary Table 1**  Supplementary Table 1  Click here for additional data file

Genes (27): POLR2H, TAF15, SNRPE, SNRPD1, UBL5, HNRNPA3, GTF2F2, CWC22, SART1, HSPA1A, HSPA1B, HNRNPK, CCNL1, PRPF40A, METTL3, PPID, HNRNPH1, SRSF2, HSPA1L, STRBP, FUBP1, CLK3, SUMO2, PRNP, IPO4, HNRNPAB, POLR2A
Column: jhd-11-jhd220538-s002.xlsx-Cluster_3-Unnamed_159
Caption: the functional consequence of the interaction. This Htt protein interaction data is compiled in **Supplementary Table 1**  Supplementary Table 1  Click here for additional data file

Genes (25): HNRNPAB, NAA15, PRPF40A, MAGOH, LSM10, HSPA1A, PRKRA, SUMO2, POLR2H, TCEA2, HSPA1L, CCNL1, UBL5, CWC22, METTL3, PCBP1, IPO7, PPID, HNRNPA0, HSPA1B, KPNA2, NUDT21, PPIH, STRBP, SRRM2
Column: jhd-11-jhd220538-s002.xlsx-Cluster_3-Unnamed_160
Caption: the functional consequence of the interaction. This Htt protein interaction data is compiled in **Supplementary Table 1**  Supplementary Table 1  Click here for additional data file

Genes (26): SATB1, SART1, POLR2H, HSPA1L, NPM1, HNRNPAB, NAA15, TCEA2, SF3B5, HNRNPH1, CCNL1, UBL5, HSPA12A, FUBP1, IPO7, SOWAHC, HSPA1B, HNRNPK, PRNP, SNRPE, SNRPD1, PRPF40A, RBM14, HSPA1A, CLK3, METTL3
Column: jhd-11-jhd220538-s002.xlsx-Cluster_3-Unnamed_161
Caption: the functional consequence of the interaction. This Htt protein interaction data is compiled in **Supplementary Table 1**  Supplementary Table 1  Click here for additional data file

Genes (22): HSPA1A, KPNA2, PPIH, HNRNPA3, CWC22, NUDT21, POLR2A, HSPA1B, PRNP, SRRM2, HNRNPA0, HNRNPAB, EWSR1, UBL5, POLR2H, STRBP, HYPK, RBM14, PRKRA, PCBP1, HNRNPK, NAA15
Column: jhd-11-jhd220538-s002.xlsx-Cluster_3-Unnamed_162
Caption: the functional consequence of the interaction. This Htt protein interaction data is compiled in **Supplementary Table 1**  Supplementary Table 1  Click here for additional data file

Genes (22): SNRPD1, SF3B5, NAA15, LSM10, SATB1, NPM1, RBM14, PPID, SF3A3, RBM8A, CLK3, HSPA1L, HSPA1B, METTL3, PPIH, SART1, STIP1, HNRNPK, HYPK, HSPA1A, CCNL1, STRBP
Column: jhd-11-jhd220538-s002.xlsx-Cluster_3-Unnamed_163
Caption: the functional consequence of the interaction. This Htt protein interaction data is compiled in **Supplementary Table 1**  Supplementary Table 1  Click here for additional data file

Genes (22): EWSR1, SRRM2, PRKRA, HNRNPK, SART1, SNRPE, HNRNPH1, STRBP, ALYREF, HSPA1A, RBM14, TAF15, POLR2A, POLR2H, NUDT21, HNRNPA3, TCEA2, HNRNPA0, METTL3, RBM8A, IPO7, RCC1
Column: jhd-11-jhd220538-s002.xlsx-Cluster_3-Unnamed_164
Caption: the functional consequence of the interaction. This Htt protein interaction data is compiled in **Supplementary Table 1**  Supplementary Table 1  Click here for additional data file

Genes (21): HNRNPA0, LSM10, NAA15, HSPA1L, PRNP, PPID, RBM8A, STIP1, PRKRA, CLK3, RBM14, NPM1, NUDT21, SNRPD1, STRBP, PCBP1, KPNA2, SF3A3, SUMO3, METTL3, TAF15
Column: jhd-11-jhd220538-s002.xlsx-Cluster_3-Unnamed_165
Caption: the functional consequence of the interaction. This Htt protein interaction data is compiled in **Supplementary Table 1**  Supplementary Table 1  Click here for additional data file

Genes (22): TAF15, RBM8A, METTL3, KPNA4, HYPK, HNRNPA3, POLR2A, HNRNPH1, IPO7, HNRNPK, TCEA2, CLK3, PPIH, SRRM2, SATB1, SNRPD1, HSPA12A, SNRPE, NPM1, PRKRA, RBM14, ALYREF
Column: jhd-11-jhd220538-s002.xlsx-Cluster_3-Unnamed_166
Caption: the functional consequence of the interaction. This Htt protein interaction data is compiled in **Supplementary Table 1**  Supplementary Table 1  Click here for additional data file

Genes (20): SART1, RBM8A, RPS19BP1, NUDT21, STIP1, LSM10, PRNP, SRRM2, STRBP, KPNA2, POLR2A, EWSR1, TAF15, HSPA12A, SUMO3, PPID, PRKRA, NPM1, PCBP1, RBM14
Column: jhd-11-jhd220538-s002.xlsx-Cluster_3-Unnamed_167
Caption: the functional consequence of the interaction. This Htt protein interaction data is compiled in **Supplementary Table 1**  Supplementary Table 1  Click here for additional data file

Genes (19): KPNA4, POLR2A, LSM10, SF3A3, SNRPE, SF3B5, SATB1, METTL3, SNRPD1, NPM1, PPIH, GTF2F2, NUDT21, HNRNPH1, HYPK, HNRNPA0, STIP1, TAF15, TCEA2
Column: jhd-11-jhd220538-s002.xlsx-Cluster_3-Unnamed_168
Caption: the functional consequence of the interaction. This Htt protein interaction data is compiled in **Supplementary Table 1**  Supplementary Table 1  Click here for additional data file

Genes (18): HNRNPH1, SNRPE, PCBP1, SUMO3, KPNA2, PRNP, HNRNPA3, LSM10, SNRPD1, SRRM2, SART1, RBM8A, RPS19BP1, NUDT21, POLR2A, SUMO2, EWSR1, CLK3
Column: jhd-11-jhd220538-s002.xlsx-Cluster_3-Unnamed_169
Caption: the functional consequence of the interaction. This Htt protein interaction data is compiled in **Supplementary Table 1**  Supplementary Table 1  Click here for additional data file

Genes (17): SNRPD1, SATB1, RCC1, PPID, HNRNPA0, SRRM2, TAF15, STIP1, LSM10, KPNA2, PCBP1, SF3A3, IPO4, GTF2F2, PPIH, SNRPE, SF3B5
Column: jhd-11-jhd220538-s002.xlsx-Cluster_3-Unnamed_170
Caption: the functional consequence of the interaction. This Htt protein interaction data is compiled in **Supplementary Table 1**  Supplementary Table 1  Click here for additional data file

Genes (16): PRPF40A, EWSR1, STIP1, SF3B5, PRKRA, SRRM2, TCEA2, HNRNPA3, SUMO3, SATB1, KPNA2, CLK3, HNRNPH1, SNRPE, SART1, SUMO2
Column: jhd-11-jhd220538-s002.xlsx-Cluster_3-Unnamed_171
Caption: the functional consequence of the interaction. This Htt protein interaction data is compiled in **Supplementary Table 1**  Supplementary Table 1  Click here for additional data file

Genes (17): HNRNPA0, HNRNPAB, NPM1, IPO4, EWSR1, PRPF40A, PRNP, STIP1, SF3A3, RCC1, HNRNPA3, HNRNPH1, PPID, KPNA2, GTF2F2, PCBP1, SATB1
Column: jhd-11-jhd220538-s002.xlsx-Cluster_3-Unnamed_172
Caption: the functional consequence of the interaction. This Htt protein interaction data is compiled in **Supplementary Table 1**  Supplementary Table 1  Click here for additional data file

Genes (17): PPIH, SATB1, PRKRA, SUMO3, SF3B5, POLR2A, TCEA2, PCBP1, HNRNPAB, EWSR1, CLK3, PPID, SF3A3, PRPF40A, HSPA1B, HNRNPH1, SUMO2
Column: jhd-11-jhd220538-s002.xlsx-Cluster_3-Unnamed_173
Caption: the functional consequence of the interaction. This Htt protein interaction data is compiled in **Supplementary Table 1**  Supplementary Table 1  Click here for additional data file

Genes (17): TCEA2, RCC1, GTF2F2, HNRNPA3, LSM10, ALYREF, HSPA1A, EWSR1, PCBP1, SF3A3, SART1, PRNP, NPM1, HNRNPAB, SF3B5, UBL5, PRPF40A
Column: jhd-11-jhd220538-s002.xlsx-Cluster_3-Unnamed_174
Caption: the functional consequence of the interaction. This Htt protein interaction data is compiled in **Supplementary Table 1**  Supplementary Table 1  Click here for additional data file

Genes (15): SUMO3, SNRPE, PPIH, HSPA1L, PRNP, PRKRA, HNRNPA0, HSPA1B, HNRNPA3, POLR2A, HNRNPAB, SUMO2, PPID, SF3A3, SF3B5
Column: jhd-11-jhd220538-s002.xlsx-Cluster_3-Unnamed_175
Caption: the functional consequence of the interaction. This Htt protein interaction data is compiled in **Supplementary Table 1**  Supplementary Table 1  Click here for additional data file

Genes (16): SUMO3, TCEA2, GTF2F2, UBL5, HNRNPA3, PRPF40A, PPID, PPIH, NPM1, KPNA4, SART1, KPNA2, IPO7, LSM10, CLK3, HSPA1A
Column: jhd-11-jhd220538-s002.xlsx-Cluster_3-Unnamed_176
Caption: the functional consequence of the interaction. This Htt protein interaction data is compiled in **Supplementary Table 1**  Supplementary Table 1  Click here for additional data file

Genes (18): RCC1, POLR2A, HSPA1B, GTF2F2, PRNP, RBM14, IPO7, SUMO2, HNRNPAB, PPID, TCEA2, RPS19BP1, HSPA1L, HNRNPA0, SNRPE, PRKRA, SATB1, SART1
Column: jhd-11-jhd220538-s002.xlsx-Cluster_3-Unnamed_177
Caption: the functional consequence of the interaction. This Htt protein interaction data is compiled in **Supplementary Table 1**  Supplementary Table 1  Click here for additional data file

Genes (18): KPNA2, SUMO2, PRNP, PRPF40A, EWSR1, IPO7, GTF2F2, PPIH, HSPA1A, LSM10, PRKRA, HNRNPA0, HYPK, NPM1, TCEA2, RBM14, CLK3, UBL5
Column: jhd-11-jhd220538-s002.xlsx-Cluster_3-Unnamed_178
Caption: the functional consequence of the interaction. This Htt protein interaction data is compiled in **Supplementary Table 1**  Supplementary Table 1  Click here for additional data file

Genes (17): POLR2A, SART1, HSPA1B, IPO7, RBM8A, CLK3, NPM1, PRNP, RBM14, PRPF40A, HNRNPAB, PPIH, SNRPE, SUMO2, SATB1, RCC1, SF3A3
Column: jhd-11-jhd220538-s002.xlsx-Cluster_3-Unnamed_179
Caption: the functional consequence of the interaction. This Htt protein interaction data is compiled in **Supplementary Table 1**  Supplementary Table 1  Click here for additional data file

Genes (17): RBM14, IPO4, EWSR1, HNRNPA0, PRKRA, SART1, ALYREF, KPNA2, HSPA1A, UBL5, RCC1, LSM10, TAF15, HNRNPAB, PPIH, HYPK, POLR2A
Column: jhd-11-jhd220538-s002.xlsx-Cluster_3-Unnamed_180
Caption: the functional consequence of the interaction. This Htt protein interaction data is compiled in **Supplementary Table 1**  Supplementary Table 1  Click here for additional data file

Genes (15): LSM10, SNRPE, SATB1, UBL5, SF3A3, RBM8A, CLK3, HNRNPA0, SART1, PRKRA, IPO7, NPM1, SUMO3, HSPA1B, PRPF40A
Column: jhd-11-jhd220538-s002.xlsx-Cluster_3-Unnamed_181
Caption: the functional consequence of the interaction. This Htt protein interaction data is compiled in **Supplementary Table 1**  Supplementary Table 1  Click here for additional data file

Genes (15): KPNA4, POLR2A, CLK3, RBM14, HSPA1B, HNRNPA0, HNRNPAB, HSPA1A, NPM1, RCC1, TAF15, SNRPE, ALYREF, EWSR1, KPNA2
Column: jhd-11-jhd220538-s002.xlsx-Cluster_3-Unnamed_182
Caption: the functional consequence of the interaction. This Htt protein interaction data is compiled in **Supplementary Table 1**  Supplementary Table 1  Click here for additional data file

Genes (14): SUMO3, KPNA2, RPS19BP1, CLK3, HSPA1A, LSM10, SF3A3, IPO7, EWSR1, RBM8A, IPO9, POLR2A, PRKRA, RCC1
Column: jhd-11-jhd220538-s002.xlsx-Cluster_3-Unnamed_183
Caption: the functional consequence of the interaction. This Htt protein interaction data is compiled in **Supplementary Table 1**  Supplementary Table 1  Click here for additional data file

Genes (14): RBM14, KPNA4, SF3A3, PRKRA, NPM1, SNRPE, IPO7, TAF15, HSPA1B, SATB1, GTF2F2, RCC1, LSM10, SUMO3
Column: jhd-11-jhd220538-s002.xlsx-Cluster_3-Unnamed_184
Caption: the functional consequence of the interaction. This Htt protein interaction data is compiled in **Supplementary Table 1**  Supplementary Table 1  Click here for additional data file

Genes (13): KPNA4, KPNA2, RPS19BP1, ALYREF, HSPA1A, RBM8A, POLR2A, SUMO2, RBM14, EWSR1, PRKRA, NPM1, SNRPE
Column: jhd-11-jhd220538-s002.xlsx-Cluster_3-Unnamed_185
Caption: the functional consequence of the interaction. This Htt protein interaction data is compiled in **Supplementary Table 1**  Supplementary Table 1  Click here for additional data file

Genes (13): RPS19BP1, HSPA1L, TAF15, GTF2F2, SF3A3, LSM10, NPM1, IPO4, SUMO3, RBM8A, POLR2A, SATB1, KPNA2
Column: jhd-11-jhd220538-s002.xlsx-Cluster_3-Unnamed_186
Caption: the functional consequence of the interaction. This Htt protein interaction data is compiled in **Supplementary Table 1**  Supplementary Table 1  Click here for additional data file

Genes (12): IPO7, SUMO2, ALYREF, EWSR1, POLR2A, LSM10, SNRPE, TAF15, KPNA4, GTF2F2, SATB1, PRPF40A
Column: jhd-11-jhd220538-s002.xlsx-Cluster_3-Unnamed_187
Caption: the functional consequence of the interaction. This Htt protein interaction data is compiled in **Supplementary Table 1**  Supplementary Table 1  Click here for additional data file

Paper: PMC9484122 (part 5 of 6)
